Paper: PMC3965252
Source: Rummagene, which extracts columns of genes from supplementary tables. Genes are given as human symbols even where the study used another organism, and not in the table's order.

Column: v1.xml-Table_3-Class
Genes (15): ABCB1, ACO1, ENTPD1, ERF, GNE, GNGT2, N4BP2L1, PIP5K1B, PRPF38B, SENP6, SMARCD3, TNFRSF1A, TRIM68, USP12, UTRN
